Gene lists read by software from the paper's tables and supplementary files (Rummagene). Names were converted to human gene symbols, whatever the organism studied; row order is not kept.

Genes (9): CXCL10 CXCL9 ID2 IFIT2 IRF1 TAP1 SOCS3 BCL6 SOCS1
Column: 1471-2164-7-254.nxml--Gene_Symbol
Caption: start positions of two genes with key roles in IFN signal transduction, IRF1 and IFNaR**2**  Genes induced by IFN-γ in both human and mouse tissues, and associated STAT1 binding sitesBCL6CXCL10CXCL9GADD45γID2IRF1IFIT2SOCS1SOCS3TAP1

Paper: PMC1618399
